Paper: PMC10354703
Gene lists read by software from the paper's tables and supplementary files (Rummagene). Names were converted to human gene symbols, whatever the organism studied; row order is not kept.

Column: DataSheet1.XLSX-Sheet1-up-related_genes
Caption: Click here for additional data file
Genes (419): AAK1 ABCA8 ABI2 ABI3BP ACAN ACKR2 ACKR3 ACTG2 ADAMTS2 ADAMTS5 ADAMTSL3 ADAP2 ADCY3 ADCY7 ADGRG6 ADRA1B AEBP1 AHNAK2 AHR AKAP12 AKT3 ALCAM ANO1 ANXA1 ANXA4 AOX1 AQP3 ARHGEF10 ARHGEF26 ARL4A ARL4D ARSD ASPN ATP10D ATP2B4 AXL B3GALNT1 BCAT1 BCL11A BDKRB2 BGN BMP5 BMP8B BMX C1QA C1QB C1QTNF1 C1R C1S C1orf116 C3AR1 CA12 CA5B CACNA1C CACNA1H CACNB3 CACNB4 CADPS2 CALD1 CARD14 CBR3 CCN3 CCN5 CCND2 CD209 CD248 CDCP1 CDH11 CDH6 CDON CELSR1 CEP164 CILP CLDN1 CLDN11 CLDN4 CLEC10A CLIC1 CLIC4 CLIP3 CNN1 CNNM2 CNR1 COL11A1 COL14A1 COL16A1 COL18A1 COL1A1 COL1A2 COL5A1 COL6A2 COL6A3 COL8A2 COLEC12 CPQ CREB3L2 CSDC2 CSF1 CST6 CSTA CTSK DAAM1 DCLK1 DDAH2 DDR2 DKK3 DLC1 DLG3 DMXL2 DNM1 DOCK1 DOK4 DSP DSTN DUOX1 DYNC2H1 DZIP1 EBF2 ECM1 EDA EDNRA EEF1AKMT3 EFEMP1 ELN ELOVL4 EMILIN2 ENO2 ENPP1 ENTPD1 EPB41L2 EPHA1 EPHB2 EPS8L1 EREG ESRP2 EVC EVPL EXPH5 EXT1 F10 FAR2 FAT2 FBLN1 FBN1 FBXL2 FBXL7 FCGR2B FEZ1 FGF16 FGFR2 FGFR3 FMOD FN1 FOLR2 FOXC1 FOXC2 FRMD4B FSTL3 FXYD2 FXYD3 GABBR1 GAL3ST4 GALNT7 GALNT8 GAS1 GAS7 GDF10 GFPT2 GFRA1 GGT5 GJA5 GJC2 GLI2 GLI3 GLT8D2 GPR137B GPR173 GPR176 GPR20 GPRC5A GRK5 H4C5 HEG1 HGF HHAT HIVEP1 HNMT HS3ST1 HTRA1 IFI16 IGFBP6 IL22RA1 INF2 INHBA IRAK3 ISLR ITGA2 ITGA8 ITGBL1 ITIH3 ITPR1 JAG1 KANK2 KCNAB1 KCNE4 KCNJ5 KDELR3 KIAA1614 KIRREL1 KLF7 KRT1 KRT18 LAMA4 LAMB4 LDAH LDOC1 LEPR LIF LMO3 LOX LOXL2 LPAR1 LRP1 LRP8 LTBP2 LUM LYVE1 MAP2 MAP3K12 MAP9 MARK1 MCAM MCUB MELTF MEOX2 MFAP2 MFAP5 MGAT4C MGAT5 MGP MICOS10-NBL1 MMP19 MMP2 MPZL1 MR1 MRC2 MS4A4A MXRA8 MYH11 MYO3A MYO6 MYOF NACAD NAP1L3 NBL1 NCS1 NECTIN1 NFATC4 NID1 NLGN4Y NMNAT2 NOTCH2 NOTCH3 NPY5R NRIP2 NTM NTN1 NTRK2 NTRK3 OLFML2A OMD OPCML OSMR PAK3 PAPPA2 PCDH7 PCDHGC3 PCOLCE PDE1A PDGFRA PDGFRB PEG3 PELI2 PHGDH PHYHIP PIEZO2 PKP1 PKP3 PLA2G2A PLA2G4A PLAGL1 PLCH2 PLD1 PLEKHA5 PLPP2 PLPPR4 PLTP PLXDC1 PLXNB1 PNMA2 POSTN PPFIA2 PPP2R2B PRDM16 PRELP PROCR PRPS2 PRR5L PRRX2 PSD3 PSORS1C1 PTGES PTGFR PTGIS PTHLH PTPN12 PTPRZ1 RAB32 RAB3IL1 RABGAP1L RAI14 RARG RASL11B RBBP8 RBPMS RCN3 RECK RELN RERGL RGL1 RGS11 RGS6 ROBO3 RPP25 RUNX1T1 SCARA3 SCD5 SCN9A SCNN1A SCRN1 SEC24D SEPTIN8 SERPINH1 SFRP1 SFRP4 SFXN3 SH2D4A SH3BGRL SHOX2 SHTN1 SLC16A4 SLC17A7 SLC2A10 SLC6A9 SLC8A1 SLCO2A1 SLIT3 SMAD6 SNAI2 SNCAIP SOD3 SOX5 SPIN1 SPINK5 SPTLC3 SRPX2 STAB2 STAMBPL1 STK32B SULF1 SWAP70 SYTL2 TACSTD2 TBC1D8B TBC1D9 TCF7L2 TES TFF3 TGFB1I1 TGM1 TGM5 THBS1 THBS2 THY1 TIAM1 TMEM243 TMEM51 TMOD2 TMOD3 TNFRSF11A TNXB TOX TPST1 TRAM2 TRIM29 TRIM36 TRPC1 TRPC6 TSHZ2 TTC22 UGDH ULK4 UNC5C UST UTRN VANGL1 VASH2 VAV2 VCAN VGLL3 VSIG4 WFDC1 WNT10B WNT2B WSCD2 XPNPEP2 ZC3HAV1 ZEB2 ZNF83

Column: DataSheet1.XLSX-Sheet1-down-related_genes
Caption: Click here for additional data file
Genes (31): ACVR1B AKR1B1 ANXA3 ARHGEF9 C10orf88 CSTF2 ENPP4 EPB41 FADS3 GGCX HOXA11 INPP5K IPPK KDM1A KIF1C KLF5 KLHL27 MITF MPO N4BP3 NOLC1 P2RY1 PPCDC RPLP2 SELENBP1 SLC2A5 TFIP11 TTC27 ZNF165 ZNF211 ZNF821

Column: Table2.XLSX-Sheet1-sarcopenia
Caption: Click here for additional data file
Genes (38): ACAN ACKR2 AQP3 ARHGEF10 BCL11A C1QTNF1 CCND2 CD248 CDON COL1A2 CST6 DOK4 DZIP1 FBXL2 FOXC1 GJC2 GLT8D2 GPR176 ITGA8 KIRREL1 LDOC1 LMO3 MCAM MGP NTN1 OPCML PAK3 PCDH7 PCOLCE PRELP PRRX2 RGS11 ROBO3 SCARA3 SNCAIP SULF1 UST XPNPEP2

Column: Table2.XLSX-Sheet1-osteoporosis
Caption: Click here for additional data file
Genes (30): ACAN ACKR2 ARHGEF10 BCL11A C1QTNF1 CCN5 CCND2 CDON CST6 DZIP1 FEZ1 FMOD FOXC1 GLI2 KLF7 LMO3 MAP2 MCAM MYO3A MYO6 NFATC4 PCDH7 PCOLCE PDE1A PHYHIP PRRX2 ROBO3 SNCAIP SPINK5 WNT10B

Column: Table1.XLSX-Sheet1-common_up-regulated_genes
Caption: Click here for additional data file
Genes (120): ABCC2 ACAN ACKR2 ADGRL1 ADRA1A AOC3 AQP3 ARHGEF10 ARHGEF5 ARMC9 ASPN BCL11A BMP7 C1QTNF1 C5 C7 CAPN5 CBR3 CCL14 CCN3 CCN5 CCND2 CD248 CDON COBLL1 COL10A1 COL1A2 COL8A2 CP CSRNP3 CST6 CYP4F12 DDB2 DDR2 DKK3 DNASE1 DOK4 DZIP1 EFHC2 EGFR ESRP2 FBXL2 FCER2 FEZ1 FMOD FOXC1 FOXC2 FUS GFPT2 GJC2 GLI2 GLT8D2 GNB1L GOLGA8A GPR153 GPR176 GRIN2A IL1R1 ITGA8 KIRREL1 KLF7 LAMA3 LDOC1 LFNG LMO3 MAP1A MAP2 MCAM MGP MID1 MYO3A MYO6 NBPF1 NFATC4 NHEJ1 NRXN1 NTN1 ONECUT2 OPCML PAK3 PAMR1 PCDH7 PCOLCE PDE1A PDE8A PHYHIP PLEKHA2 PLEKHG6 PLTP PPL PRELID3A PRELP PRRX2 PSORS1C1 PTGDR PTPRF RARG RDH16 RGS11 RND2 ROBO3 SCARA3 SLC7A6 SNCAIP SORBS2 SPATA6 SPINK5 SRGAP2 SULF1 SYTL2 TBL1X TGFBR3 TYRO3 UCN UST VAV2 WNT10B WNT3 XPNPEP2 ZNF208

Column: Table1.XLSX-Sheet1-common_down-regulated_genes
Caption: Click here for additional data file
Genes (25): ACADM AKAP7 ATP5PF BCL7B BPGM COX5A COX6A2 COX7B COXFA4 DES IRS1 LACTB2 LDHA MYH14 NDUFC1 PAK1 PTER RPL30 SLC25A11 TNFRSF4 TPT1 TUBB2B UBC UQCRB VPS9D1

Column: Table3.XLSX-Sheet1-sarcopenia
Caption: Click here for additional data file
Genes (40): ACAN ACKR2 AQP3 ARHGEF10 ASPN BCL11A C1QTNF1 CBR3 CCN3 CCN5 CD248 CDON COL1A2 COL8A2 CST6 DDR2 DOK4 ESRP2 FMOD GFPT2 GJC2 GLI2 GPR176 KIRREL1 MAP2 MCAM MGP MYO3A PAK3 PCDH7 PCOLCE PLTP PRELP PSORS1C1 RGS11 ROBO3 SNCAIP SULF1 UST XPNPEP2

Column: Table3.XLSX-Sheet1-osteoporosis
Caption: Click here for additional data file
Genes (17): ARHGEF10 COL8A2 CST6 DDR2 DOK4 FBXL2 FEZ1 GPR176 KLF7 LDOC1 MAP2 PCDH7 PHYHIP PRRX2 PSORS1C1 ROBO3 SULF1
